Gene lists read by software from the paper's tables and supplementary files (Rummagene). Names were converted to human gene symbols, whatever the organism studied; row order is not kept.

Genes (51): MCTS1 TUBA1B MIF SLC16A1 MRPL15 SLC25A32 MAP7D1 CDKN3 SLC2A1 CA9 CHCHD2 KIF4A PGK1 GAPDH PSRC1 ADM PSMA7 MAD2L2 DDIT4 LRRC42 BNIP3 VEGFA LDHA CORO1C ACOT7 UTP11 ANKRD37 TPI1 HILPDA MRPS17 ANLN NDRG1 GPI ESRP1 ALDOA HIF1A PGAM1 CTSV SHCBP1 AK4 SEC61G ENO1 TUBA1C MRGBP KIF20A YKT6 PFKP MRPL13 TUBB6 HK2 P4HA1
Column: mmc2.xlsx-Hypoxia_genes-Gene_Symbol
Caption: ones identified by Buffa et al. [27], and we added HIF1α to the list (**Supplementary Table S1**)  Supplementary Table S1List of Hypoxia- and Androgen-Related Genes

Genes (135): TCF7L2 ERBB4 NRIP1 SOS2 IL1R2 PIK3R3 CREBBP TGFB1I1 CREB3L3 IKBKB CCNE1 CREB3L2 PLAU MED12 IGF1 PDPK1 NCOA1 LEF1 EGF ARID1A BCL2 ERBB2 PIAS2 MED17 CREB5 EGFR TCF7L1 NFKBIA MED1 FOXO1 PDGFA MED14 DDX17 CTNNB1 PIK3R1 CHUK CASP9 FHL2 MMP9 ZEB1 ETV5 BRAF AKT3 MAP2K2 RELA INS ATF4 ERG SCGB2A1 RNF14 MED30 PIK3R2 CREB3L4 GRIP1 PDGFB KDM3A FKBP4 E2F1 CSF1R MED4 AR BRCA1 E2F2 NRAS FGFR2 GRB2 TCF7 PDGFD SPINT1 RWDD1 SOS1 PDGFC TMPRSS2 PPARGC1A DDX5 AKT1 GSK3B MED13 SRD5A2 CCND1 NKX3-1 NCOA4 PMEPA1 RB1 KRAS MAPK3 RAN CREB3 MAP2K1 HSP90B1 NR1I3 HRAS RAF1 UBE3A MTOR CREB1 AKT2 CSF1 CDK7 KLK3 DAXX TP53 IKBKG MED16 TGFA PLAT MMP3 NFKB1 MAPK1 IGF1R PLPP1 NCOA3 PDGFRB PIAS1 MED24 CCNE2 ARAF KAT5 GSTP1 CDKN1B EP300 THRAP3 DNAJA1 HSP90AA1 MDM2 E2F3 CREB3L1 HSP90AB1 FGFR1 BAD CDKN1A PDGFRA CDK2 RNF4 INSRR
Column: mmc2.xlsx-Androgen_related_genes-Gene_Symbol
Caption: ones identified by Buffa et al. [27], and we added HIF1α to the list (**Supplementary Table S1**)  Supplementary Table S1List of Hypoxia- and Androgen-Related Genes

Genes (1043): HOXA1 CSF1R GOLM1 NPR1 RAN SRGAP1 GLS2 DDX6 CASP7 ANG RTKN SETDB1 STK4 FBN1 ITGB1 NRP1 EFNA3 INSR OSBPL2 SCRIB DOHH TGFB2 TAB1 EGFR TRPC5 DKK3 SMURF1 REV3L SOCS1 SFRP2 MACC1 ST8SIA4 BANP ARPC5 RPS6KA4 FAS SHMT2 PDPN TLR7 SIX1 LIMK1 FOXP1 ERBB2 SUZ12 FLT3 FBXW7 COL7A1 ERBB3 XBP1 TTN HPGD PIM1 MT-CO2 NFKB1 E2F2 NRAS ATG5 PAX6 KIT TBPL1 DUSP10 HGS LAMC1 UHRF1 CDH2 TSPAN6 PPP3CA NPTX1 NR1H4 RAB11FIP1 ACVR1C YY1AP1 PIK3CB SMAD3 MSH3 ARPP19 SELE TGFBR2 STAT5B ENG RB1CC1 STAT3 TNFAIP1 NTRK2 MCM10 RBPMS CD28 MYO5A MIXL1 CUL5 BCL2L11 NIPSNAP1 SAPCD2 IGFBP1 KLF5 PTPRO FZD5 MAPK8 MUC4 HNF4A EOMES CYP2C19 MAP3K12 HSD17B1 RHOA TARBP1 CCDC43 ABL2 MCM3 TNFSF11 NAMPT ICAM1 MAP3K5 GMFB LFNG ALOX5 NKD2 ABL1 KREMEN1 DAPK3 MDM2 SOX9 CASP14 CDX1 CLDN10 METTL13 MMP2 WNT3A HDGF PIK3C2B CNOT6L SMN1 ANAPC1 CASP8 RBL1 CXCL2 SYK RECK OSBPL8 E2F5 COL4A2 APP TWIST1 ISCU CYP2B6 RUNX2 BDNF LATS2 IL10RA ABRACL JAK1 MAPK3 ITGB8 UCP1 ADAMTS9 TNFSF12 P4HA1 CDKN2D CDK2 ARRB2 TMEM9B PGR CADM1 ABHD17C TLR4 IFNG MUC1 VDAC1 PMEPA1 FBXO31 MST1R PDK1 ZEB2 ARHGAP12 CLU ABCG2 FHIT BSG SERPINH1 NCOA3 CDC42 SIRT1 IRF5 TUSC2 POLR3D TMEM184B MTA1 E2F1 REST KIF26B OSTM1 LLGL1 CYLD TSPYL2 NIBAN1 REPIN1 SMAD7 ROBO1 SRF FASN PSAP POU5F1 SMAD4 NAA10 FASLG CARM1 NF1 SAV1 MMP13 SDHD CREBBP NOD2 IFNB1 ARHGDIA TNIP2 BCL2 FGFR1 CCDC6 FNDC3B PPP1R13B RFX7 DEPTOR VPS51 IKZF1 TRAPPC2B CPEB1 CDC25A ETS1 HTR2C MRE11 CCND1 MTOR MTDH PLOD2 CDS2 COXFA4 BCL2L10 CYP2C9 COPS8 USP14 CXCR4 NR2E1 PXDN RPS6KB1 L1CAM TFEB MBNL2 PTPN1 TACC3 THSD7A FUT2 FAF1 SERINC5 HIVEP1 PTMS NR1I2 TG DHFR SIVA1 FGFRL1 ATG16L1 S1PR1 ROCK2 CCN2 SCD MYBL2 USP1 AKT3 DMTF1 HNF1A EYA1 FOXN3 PTGS2 ARF1 MAT1A SLC2A4 SLC8A1 PDGFRB TET3 TNFSF13 HIF3A IRAK1 RFFL MMP3 STK11 NPAS3 HMGA2 ROBO2 NAIP FOXM1 PARP8 MET SH2B1 GPC1 NPEPL1 ULK2 TET2 KEAP1 FANCM SRCIN1 HSPB2 DENND10 CARD10 UNG CHUK ULK1 HIF1A LPL MAOA YES1 VLDLR SMAD1 NR2C2 WDR4 SOX7 CHORDC1 PIK3CA HOXA10 HDAC2 ZNFX1 CLOCK RELA LDLR NOTCH2 DTD1 RGS5 BTG1 SREBF2 CSNK2A1 TUG1 RASD1 MYLIP SLC6A4 TUSC3 HOXA5 SH3BGRL RCBTB1 NAV3 FGF9 PRRX1 ATP5F1B CALCR MAP2K3 IGFBP3 CCNA1 MZB1 HAND2 IGF2BP2 PRDM4 PDCD10 MTMR14 DDAH1 SOCS6 MAP7 MMD PPARG DCBLD2 TNF SOX4 OPRM1 TLR2 AQP1 NR3C1 MAP3K1 YAP1 RAB11A CD22 LRIG1 IGF2BP1 MMP15 DTNB PHLDB2 PTPN2 CCNT2 RAB13 FGFR3 TRAF6 SLC2A1 RHOC RAB23 NPNT KPNA2 TIAM1 CD93 MAPK7 XPA ACLY LYPLA2 CPM OIP5 GABARAPL1 TSG101 IGF2 BMPR1B LGALS1 STIM1 TNFSF10 ITCH CNOT6 FZD4 SND1 PPM1B SDC1 SEMA4C CMPK1 REG4 COL5A1 RHOB ADAR KIF22 PKD2 ITGB4 PIGF FGF2 ZNRF3 RAB14 GNG13 CERS2 FASTK YWHAZ DPYSL2 GPX2 ZEB1 CDK4 CAB39 RAC1 CPNE3 CCND3 RAB5B SUFU NTRK3 CCR6 CDC7 NOTCH1 GLI3 TCF3 TMED7 TPPP3 MAFB WNK4 CCNA2 TNFRSF12A SMAD2 KLF6 AKR1B10 LGR4 RASGRP1 PHLPP2 ALDH3A1 CCNE2 SACK1F PITX1 PIN1 PPARGC1A ARC BCL3 AKR1C2 CD80 KCNQ2 IRF4 FXN TGFB1 RGS3 MEF2D QKI ARF6 BCL2L1 CLDN2 RBL2 PPP2R5E S100B LRP6 PRKCA RNASEL SENP1 RAD21 TNFAIP3 BBC3 MECP2 PCGF5 MTUS1 CYP2J2 PIAS3 TNFRSF10B SPTBN1 MSC SLC9A1 SPTLC1 RARB EPHB4 UCP2 TP53I11 GLI1 ADIPOR2 LGALS9 RPA1 SRGAP2 ESRRG COL1A1 SET RUNX1 TPRG1 CLDN1 FYN PLAU SDC4 KDM5B NFKB2 ZNF350 EIF4E CD69 RDH10 BRCA2 DAB2IP ALDH5A1 MMP9 ITGAV GRSF1 SRSF10 MAPK9 AQP3 FMR1 IGF1 TDG CHEK1 AKAP12 VEGFA FSCN1 FOXP3 FZD7 ING5 ACTB INPP5A CD151 TIMM8A CTNNB1 GALC SLC15A1 SOCS7 PIK3R1 FSTL1 SERPINB9 PLAC8 HOXD10 PTP4A2 PKD1 ATM LAMC2 ELAVL1 UVRAG NR4A2 CDKN1A PPP2R2A GCM1 GPD1L KSR1 ACTG1 DR1 MITF CFTR CDH5 MIEN1 PRKG1 CXCL10 CD276 THRB FIS1 DLL4 VMP1 HIPK3 TRIM68 NUDT1 TRAF4 APC NFAT5 NASP BMP6 LASP1 VHL FOS NET1 VEGFC SPARC NEDD9 JAG1 EGR2 HMGB1 ZBTB4 TAC1 VPS4B P4HB LIN28A TF LRP2 RAD52 ESR2 IL6R TP53 STAT6 FCGR2B EP300 CASP8AP2 GNAI1 EPHB2 ARL6IP5 NPAT LDHA SERPINE1 PDCD4 TP63 KDR CBL MYRF CACNA1C CD274 IRF2 SREBF1 CCN1 HLTF RAF1 MBNL1 CAPRIN1 PAK4 NCOA1 WNT9B CREB5 EPAS1 PTGES2 MTA2 TSC1 RET AGO1 GAPDH EIF4A1 SMO PTBP3 HIPK1 ZFYVE9 IRS1 MYCBP PRKAB1 CEACAM6 SLC22A7 TET1 HDAC4 MEST KCMF1 RAP1B PRMT5 FOXA1 RAD51 NFE2L2 CDC34 ITGA11 MTTP RB1 SLPI IRF1 WNT10A MMP1 IGF1R CDKN1C ILK ETV1 AGO2 RCC2 PDGFRA MGST2 IKBKE MXD1 CPEB3 PXN TCF7 OLFM4 MAP2K4 CPEB2 CDX2 BMPR2 UBE2C CCL1 SOCS5 WNT1 PTEN SMARCC1 TXNRD2 BACE1 HMGA1 PRKAA1 GOLT1A MTPN ERG EHD2 XIAP AKT1 ZNF608 GAP43 FZD8 RICTOR RAB5A BCL7A COL5A2 SIRPA CRIM1 COL10A1 COL21A1 TNRC6B MYO6 CBFB CCL5 DNAJC27 PRAP1 KRAS RAB1A HSPB6 NCAM1 UBR5 ITIH5 ERBB4 BTG3 AHR HDAC11 ESR1 ZFX PA2G4 ITGB3 NUMB HOXA9 TGFBR1 HDAC7 HK2 SOX5 PKNOX1 MNT COL3A1 PODXL ZFP36 DNMT3A CDK6 IKBKB NANOG SIKE1 EGLN3 NOS1 RCOR1 SEC23A SETD2 CFH HMGCR CDKN3 CISH ABCA1 NFATC1 FRAT2 RGS2 ALDH1A1 MFN2 BMP2 TGIF1 DIMT1 MST1 CYP19A1 SNAI3 PER1 BIRC5 FGF7 PDE4A CDK19 TIMP3 COL4A4 FLI1 SWAP70 ABCC1 GLUL COL15A1 PTTG1 COL4A1 ADORA2A ARL2 BMI1 ARID4B NFKBIB NCOR2 ALPG CTNND1 CD44 PAK5 NABP1 NGFR MTHFR TCEAL1 CD40 NRP2 PPM1D LIN28B MBNL3 KLF4 SCARB1 AR PEBP4 CYP7B1 ALOX12 RBFOX2 NFIA PHLPP1 SOX6 ATXN1 ADAM12 DUSP4 BAG3 ADAM10 GPR85 ATG4D AP1G1 HMGN5 NMI NEO1 ATR WNT2B TIMP2 TPM3 ARHGAP5 IFNAR1 WNT4 MCM2 ABCB1 HRAS IL10 ARID1A MYCN MAP3K2 MAP2K6 MN1 STMN1 ADA MAP3K8 NDRG2 TFRC PLAG1 BTK PDLIM7 PPARA ADD3 APH1A ARL4C CCL26 DDX17 RNF11 TRIM29 ANKH ATG9A COL1A2 POLD3 RPIA FOXN1 IL13RA1 DAB2 IL12B MAT2A LARP1 BAMBI ACVR1 BNIP2 NOTCH3 FGB ITGA3 DFFA WASF2 EED RREB1 ADAM17 PLK1 ATP2A2 BMP7 KITLG GALNT7 MTSS1 TBC1D2 DNMT1 LDHB ANGPT2 CDH1 CLCN3 C11orf65 TIRAP ZYX CIP2A E2F3 SP7 ADRB1 BNIP3 RHO JADE1 CDKN2B FGA MAPRE1 EPHA2 CCL8 PRDM1 NLK PURA TMOD3 DKK1 CPEB4 FADD FAM3C SOX2 RALA BCLAF1 BCL10 RND3 ITGA6 AIFM3 BRCA1 ZNRD2 HBP1 SP1 CTHRC1 TRIM14 TERT CDK8 SNAI1 NEDD4L ABCG4 MAX P2RX7 DICER1 LAMTOR5 DOCK3 OXTR FZD6 ROCK1 HDAC6 EZH2 DUSP1 TOB2 MIF DVL2 GATA4 GJA1 LOX MYOCD FOXO3 AXIN2 DUSP2 MMP14 FOXO1 MYB IRS2 UBE2I USP9X GPR137B CXCR2 STAT1 DLL1 RUNX3 DLX5 CAMK1D DDC PTGER4 CASP3 CXCR6 SLC2A3 CXCL8 AKT2 CXCL12 EFNB2 DNPEP MMP12 IRAK2 TGIF2 CLINT1 NCSTN MCL1 ATG7 SOD2 DSC2 CAMK2D HAS2 CREB1 F11R CCNG2 HGF TRAF5 MEIS1 KAT2B HSPA1B PPM1K GALNT16 TFAP2C TACC1 CCND2 FBN2 ITGA5 CEP19 PRKCE BACH2 PLAUR GRB2 CYBB BRAF WEE1 ERCC1 CIT MTFR1 PBX3 IMPDH1 VIM NFATC3 TNFRSF10A MSMO1 NKD1 SOCS3 ACVR2A CRKL GSK3B LRP5 ELN MMP24 TBR1 HSF2 SOS1 MYC KREMEN2 FH MYCBP2 MECOM CD40LG IL6 JAK2 TP53INP1 CAMK4 ELAVL4 C1QBP FGG MAT2B MAPK1 CSF1 DNMT3B TRIM8 KLF2 AQP4 CCNE1 BAX
Column: mmc4.xlsx-HiR-LoR-Dnonly_Mirtarbase-Target_Gene
Caption: genes targeted by only 1 miRNA that has a higher expression in HR cohort (**Supplementary Table S3**)  Supplementary Table S3HR Versus LR Differentially Expressed miRNAs and Their mRNA Targets from TargetScan and miRTarBase

Genes (617): FUBP1 AP1G1 TTC22 M6PR NOVA2 TBC1D16 RAB11FIP4 RTN4RL1 TRIM24 PIK3IP1 TBL1X CCDC6 YBX2 ARPC4 RABEPK IQCK HSPB6 PRR5L TAB1 MMP24 CELSR3 PAN2 KIF2A MSRB3 RNF26 PPP1R3B TRABD2B FARSB ZNRF2 NAA40 COL23A1 CSNK1G1 REPS2 NPTXR MTHFR WDR64 DHX40 SAMD1 CDC73 PTPN18 EFR3B TMEM184B STK10 YPEL2 FAM149B1 RNF8 PRMT2IP ZNF471 GBX1 SLCO3A1 PCDH20 CSNK1A1 ABHD17A MLEC HEMK1 JADE2 FKBP5 POFUT1 SYT2 ANKRD52 TUBB6 LBH SCAMP5 KLF7 PLEKHO1 SMAD2 CCDC149 FAM162A CD72 KLHL25 DDI2 HOOK3 PREX1 WASF3 CRY2 TSPAN11 CCNT2 MDGA2 ATP5MF-PTCD1 FLNB SF1 KLHDC3 SACK1F GFRA2 IGFBP5 ZBTB3 R3HDM4 TBCK ADGRL1 LPP TRAPPC3L KRT1 CNTN2 PURB ZFP91 PIGO DPYSL2 SLC16A10 UBXN11 KIF1A MMD2 ZFP36L1 PHLDB1 EIF4B TMEM134 VAT1 DEXI POU2AF1 GGCX FRMPD3 SP7 CBX5 FUNDC2 JAKMIP2 GLYCTK ADCY6 BNIPL LHX1 AGFG1 RNF19B CSRNP1 GPR137 TBX21 CNIH4 ZFP1 CTNS RAB31 FBXO33 ZNF667 RAB6B PRR29 SHROOM3 BAK1 CACUL1 WDR7 EPC1 RGL1 HAUS5 PLPP3 PPP4R2 TRPV2 FKBP15 POLR1E EIF4EBP1 PERP SIRPB2 OTUD5 CAPN12 ZNF74 RCC2 SENP5 LMX1B BABAM2 SZRD1 ODF1 HMOX2 CASZ1 TCP11 RPL28 VTA1 KCNN3 EIF5A2 CRISPLD1 LHX4 PHLPP2 PIP5K1A NFIC DNAJB9 WDTC1 HIF1AN GRIN2B AREL1 PLEKHG3 ZFAND3 RASSF8 IL16 LRRC75A DNALI1 SACK1G POLDIP3 TMEM135 SLFN13 ANXA11 NXPH3 SORT1 DMBX1 CDON GOLGA7B SCUBE3 FAM32A COL4A6 ABCG8 PNO1 ELP6 SLC25A16 MSRB1 SREBF2 IL6R CLMN NPFFR1 JPH1 ISY1-RAB43 TLN1 CLSTN2 PTPRJ PCSK5 DNASE1L3 IP6K1 DERL3 CDH11 PTPRT LMAN2L SLC26A1 BTG1 CDK16 WIZ IDH2 RBM10 GDF6 MOCS1 VPS53 AGFG2 SPTBN2 ZDHHC7 MYD88 SOCS7 SHC3 CCDC97 MYO10 UTP4 EXT1 JOSD1 FBXO45 GSG1 ZNF646 DCPS SMG5 NPEPPS FAM107B CLCN6 CDCP1 SMAD3 PRKACA ITPRIP POU3F3 LOX TYSND1 BAIAP2L1 KCNB1 SEL1L ACVRL1 PCDH1 BMF AMER3 DCAF7 CNNM2 CCR7 CRMP1 BCL2L2 RASL10B CNOT1 TRAF3IP2 PTCD1 BRPF3 CAMK2G SRRM4 STX6 FBXO24 TXLNA NUP214 PPIL4 RASSF7 FHIP2B SHPK ABHD15 KIF5C PDE1B DIRAS1 ABLIM3 WDR55 LMCD1 SLC43A2 CHD1 NFAM1 OARD1 C21orf91 CPLX2 RAP1A SOX12 ADGRB1 OSBP TMEM248 CALU JDP2 PHACTR4 HYCC1 KREMEN2 INPP5K NXN ASCC2 SPRED1 APPL2 ATP8B2 SETD7 CCDC80 ZFAND2B SEPHS1 IGFN1 SPR FRMPD4 ZNF772 SPOCD1 STN1 PSAP TMEM41A C10orf105 SNN NOP2 SMC1A UBIAD1 KCNJ13 AGO1 PDXDC1 FAM124A LEMD2 CTDSP2 DELE1 ZNF704 AGO2 GPN2 DRG1 PET117 TMED10 SLC30A2 CLOCK PSD2 HPX PRPF4 ATG2A STX3 BMP2K ERGIC1 AARS2 PELP1 IPO9 KCTD10 GAS2L1 PGF TLK2 TNKS DGKG NUDCD3 GRIK3 FGF19 RALY CDIP1 PKD1 BORCS5 NAV1 AAK1 ABHD4 SAP30L CDPF1 SLC25A51 DUSP16 CNTNAP2 SUSD6 SLC4A4 NR1I2 SNX22 NPSR1 ATP6V0E1 RPS6KL1 GARRE1 BTBD6 CCDC71L PAX5 TOM1L2 PODN UBE2QL1 MINK1 HMGCR RCE1 CISH PDE2A ZNF24 DYRK3 BCL2L13 AGAP2 CADM3 AGGF1 MTHFD2 COL22A1 FAM168A IDE SMIM12 RHOA STAT1 KLHL6 NFIX HELLS GATAD2A ZBTB39 AP5M1 GTPBP1 FSTL4 MAPRE3 GUCY1A2 CCNQ ABCB8 KCTD15 SNX21 SCIMP CELF1 TMEM178B INTS3 OGT KPNA2 OTUD7A MAP2K1 AAR2 SLC6A8 RPGRIP1L CD47 NAGS UBFD1 TMEM245 GABBR1 NXF1 DPP4 NNAT NDST1 MSI2 NFYA N4BP3 POMT2 ARHGEF39 ZFP69B PABPC1L2A WIPF2 MYH9 RNF220 CLCN5 NDRG3 SRC SRGAP2 B4GALNT1 BAG4 TMEM154 ADCYAP1R1 CD5 ZNF423 FBXO41 PEA15 SMURF1 PCF11 C22orf39 C2CD2 GABRB2 CYB561D1 SHMT1 HNRNPA2B1 ALDOA ASGR1 KCND3 KIAA1614 ELAVL3 SAMD4A KMT2D SPN ABCC1 SCN4B HPS3 C6orf89 TGFB2 RORA PRIM2 TIMP4 ARMC10 TNRC18 BACE2 PIP4K2B ZBTB4 MYO18B CCNT1 GBA1 GMPPB GRAMD1B TCAIM GSG1L SLC7A6 CENPO AVL9 TP53INP2 LGALS8 MAFF NECTIN4 TMEM150A BMERB1 CHST7 GPRC5C ATP6V1G1 LIX1 RRP15 ST8SIA2 DZIP1 NOLC1 PGLYRP4 KIAA1755 RAB43 PLCH2 COL27A1 ATP1B4 TMEM65 DEDD2 CMTM5 EHMT2 PSEN1 XYLT1 NFKBID RNF114 ELP5 PER2 RORB RPRD1A HECTD1 SAMD14 ARHGAP21 KRABD4 LCNL1 TCP1 RHOJ HNRNPA1 DKK3 TMEM115 EIF5 DPH1 ENSA PDGFC SH3PXD2A FGF5 TRAM2 CLEC10A GSKIP ALS2 NACC2 SIRPA CENPP CMTM4 KLHL3 DGCR8 AHCYL2 PTGIS ZSWIM6 CSF1 PDE10A KDM5A SLC35E2B CRTC2 USB1 EPB41L1 ZNF618 PIK3CB REPIN1 HHAT CADM1 IL11 DRC5 RASGEF1A CAPRIN2 SCN1A BPTF SKP1 TSPYL5 JMJD7-PLA2G4B MALSU1 DPYSL3 NT5C1A BCL9L VKORC1L1 GATA6 SLC24A4 FAIM2 RAD23A AP1S1 SENP1 MRPL3 GIT1 LRRC14 NCAPH2 PHF21A RSBN1L NHEJ1 ERP44 ST3GAL3 SEZ6 MGAT5 SLC2A1 MAMDC4 RGMA TNFRSF19 BTBD19 ZNF445 PLEC ASB6 ARIH2 SLFN11 SUFU ATRN EI24 RNF121 PARP16 ZNF394 NAP1L4 MRPL52 P2RY2 CORO1C
Column: mmc4.xlsx-HiR-LoR-Uponly_Predicted_Target-Gene_Symbol

Genes (6): ABCG2 MFN2 ATG2B CLDN18 TERT PPARA
Column: mmc4.xlsx-HiR-LoR-Uponly_Mirtarbase-Target_Gene

Genes (25): KIF20A PFKP ALDOA PGAM1 HIF1A SLC2A1 MAP7D1 NDRG1 TUBB6 SHCBP1 CORO1C BNIP3 VEGFA MCTS1 P4HA1 LDHA SLC16A1 SLC25A32 ANLN HK2 ENO1 DDIT4 ADM PGK1 PSRC1
Column: mmc5.xlsx-Hypoxia_Genes_miRNA-Targetscan-Gene_Symbol
Caption: For both hypoxia- and androgen-focused analyses, the information generated from TargetScan (**Supplementary Table S4**)  Supplementary Table S4Details of miRNA Interactions from TargetScan and miRTarbase for Hypoxia- and Androgen-Related Genes

Genes (10): VEGFA BNIP3 MIF HK2 P4HA1 GAPDH CDKN3 SLC2A1 LDHA HIF1A
Column: mmc5.xlsx-Hypoxia_Genes_miRNA-Mirtarbase-Target_Gene

Genes (86): MED17 TCF7L1 AKT1 SOS1 HSP90AA1 RAN PDPK1 CASP9 PDGFD E2F3 PIAS1 ERBB4 PDGFB PIK3R3 E2F2 RWDD1 KAT5 BCL2 AR MAP2K1 TGFB1I1 EGFR E2F1 IKBKB RNF4 PDGFRA CDKN1B CREB1 AKT2 PPARGC1A ERG KRAS NRAS IGF1R TCF7L2 ETV5 CREB5 TP53 SOS2 CREBBP IGF1 BRCA1 CSF1 TGFA MED13 RAF1 NCOA1 EP300 FOXO1 MAPK1 FGFR1 NKX3-1 DDX5 CCNE2 DDX17 PIAS2 HSP90B1 MED14 CREB3L1 GRIP1 PDGFRB PDGFA AKT3 CCND1 ARID1A PLAT FHL2 NCOA3 MED1 CCNE1 ZEB1 CTNNB1 KDM3A CDKN1A NCOA4 UBE3A FKBP4 CREB3L2 PMEPA1 PIK3R1 CSF1R PDGFC RNF14 GSK3B RB1 ERBB2
Column: mmc5.xlsx-Androgen_related_-TargetScan-Gene_Symbol

Genes (62): CTNNB1 DDX17 GSK3B RB1 CDKN1A AKT3 MAPK3 MMP3 PDGFRA AKT1 ERG ERBB2 FGFR1 MAPK1 MDM2 TCF7 CREB1 IGF1 E2F3 PIK3R1 PLAU AKT2 MTOR CCND1 RELA ARID1A E2F2 BRAF RAN NCOA3 EGFR RAF1 NCOA1 CREB5 BRCA1 E2F1 PPARGC1A NFKB1 FOXO1 AR IKBKB CCNE2 KRAS CDK2 CHUK EP300 CREBBP BCL2 SOS1 PMEPA1 ERBB4 MMP9 PDGFRB NRAS CSF1R GRB2 IGF1R ZEB1 CSF1 TP53 HRAS CCNE1
Column: mmc5.xlsx-Androgen_related_-Mirtarbase-Target_Gene

Paper: PMC6411608
